Paper: PMC7693390
Gene lists read by software from the paper's tables and supplementary files (Rummagene). Names were converted to human gene symbols, whatever the organism studied; row order is not kept.

Column: ol-21-01-12303.nxml--Gene_name
Caption: genes and the prognosis in patients with breast cancer was analyzed using KM Plotter (**Table III**)  Association between 10 differentially expressed genes and the prognosis in patients with breast cancerMYH10PAX6LHX2GATA3FGFR1EPHB2S1PR1EMX2BRSK1GDNF
Genes (5): BRSK1 EPHB2 GAPDH LHX2 RNF8

Column: ol-21-01-12303.nxml--Gene
Genes (10): BRSK1 EMX2 EPHB2 FGFR1 GATA3 GDNF LHX2 MYH10 PAX6 S1PR1
